Paper: PMC9155915
Gene lists read by software from the paper's tables and supplementary files (Rummagene). Names were converted to human gene symbols, whatever the organism studied; row order is not kept.

Column: ECAM2022-9243348.nxml--Gene_name; ECAM2022-9243348.nxml--Gene_name_kcal_mol
Caption: process of quercetin and 12 core target genes, as shown in Figure 9(a–l) and **Table 3**  Molecular docking of core target genes and quercetinHSP90AA1AKT1MAPK1JUNRELAMAPK14ESR1FOSIL-6MYCCDKN1ARB1Caspase 3Caspase 9Caspase 8BAXBcl2
Genes (13): RELA, AKT1, IL6, CDKN1A, ESR1, BAX, RB1, MAPK1, JUN, MAPK14, HSP90AA1, MYC, FOS
